Paper: PMC8733052
Source: Rummagene, which extracts columns of genes from supplementary tables. Genes are given as human symbols even where the study used another organism, and not in the table's order.

Column: v1.xml-Table_2-Gene_Symbol
Genes (6): THBS1, LAMB2, LAMC2, COL6A3, LTBP3, COL5A3

Column: v1.xml-Table_3-Unnamed_1
Genes (5): LTBP3, LAMB2, COL5A3, THBS1, COL6A3
